Gene lists read by software from the paper's tables and supplementary files (Rummagene). Names were converted to human gene symbols, whatever the organism studied; row order is not kept.

Genes (5): ADAMTS1, ADAMTS15, ADAMTS5, ADAMTS9, B2M
Column: PUL2-13-e12200-s001.docx-2-Gene
Caption: (Figure 1e). For insight into data processing and three‐dimensional reconstructions, please see Supporting Information **S1**  Supporting information  Click here for additional data file

Paper: PMC9941846
